Source: Rummagene, which extracts columns of genes from supplementary tables. Genes are given as human symbols even where the study used another organism, and not in the table's order.

Genes (14): ANPEP, CD19, CD22, CD24, CD33, CD34, CD58, CD81, CEACAM6, IL3RA, MME, NRP1, NT5E, PTPRC
Column: ijms-25-04881.nxml-Table_1-Marker

Paper: PMC11084622
